Paper: PMC7380045
Gene lists read by software from the paper's tables and supplementary files (Rummagene). Names were converted to human gene symbols, whatever the organism studied; row order is not kept.

Column: BJD-180-130-s001.xlsx-Table_1-Unnamed_7
Caption: was further filtered by using a threshold FC of ≥ 5·0 (1883 remaining, Table **S1**)  Table S1 Genes and entities with differential expression in basal cell carcinoma tumours compared with nontumour tissue. Table S2 Differentially expressed genes (DEGs) in basal cell carcinoma after removal of entities corresponding to pseudogenes and lncRNA etc. Table S3 Gene Ontology analysis with 211 enriched terms (corrected P < 0·1). Table S4 Genes included in GO:term Plasma membrane part; Intrinsic component of plasma membrane; Plasma membrane region  Click here for additional data file
Genes (975): A1BG, A1CF, AACS, AADAC, ABCB11, ABCC12, ABCC3, ABCC6, ABHD12B, ABHD6, ABI3BP, ABLIM2, ACADL, ACSS3, ACTG2, ADAMDEC1, ADAMTS14, ADAMTS20, ADAMTS3, ADAMTS6, ADAMTS8, ADAMTSL2, ADCYAP1, ADGRG6, ADH1A, ADH1B, ADH1C, ADIPOQ, ADRB1, ADTRP, AFF2, AFM, AGFG2, AGR3, AHNAK, AHNAK2, AK7, AKAP19, AKNAD1, AKR1C1, AKR1C8, ALK, ALKAL2, AMBP, AMTN, ANGPTL1, ANGPTL5, ANKRD13B, ANKRD18A, ANKRD18B, ANKRD30A, ANKRD35, ANO1, ANO3, ANXA8L1, AOAH, AOC3, APBA2, APCDD1L, APELA, APOBEC3G, AQP5, ARHGAP20, ARHGEF25, ARHGEF38, ARL14, ARPC1B, ASCL4, ATP13A4, ATP1A2, ATP6V0A4, ATP6V1B1, ATP6V1C2, AZGP1, AZIN2, B4GALNT4, BAIAP2, BAIAP3, BASP1, BATF2, BATF3, BBOX1, BCAM, BCAS4, BCL2A1, BEND5, BICDL1, BMF, BMP8A, BNC1, BNC2, BSPRY, BST2, BSX, BTNL9, C10orf67, C11orf52, C1QA, C1QB, C1QC, C1QTNF1, C1QTNF9, C1QTNF9B, C2, C2CD2, C2orf72, C3orf52, C4orf50, C5orf46, C6orf132, C8orf34, C9orf152, CA12, CA6, CABP1, CACNA1H, CACNB2, CADM2, CADM3, CALN1, CAMSAP3, CAPN11, CARD16, CATSPERB, CATSPERH, CAVIN4, CCBE1, CCDC160, CCDC169, CCER2, CCL18, CCL3, CCL4L2, CCL5, CCL8, CCN5, CCSER1, CD226, CD247, CD28, CD38, CD3D, CD8A, CD96, CDH20, CDH3, CDH8, CDHR1, CDHR4, CDKN2A, CEACAM21, CENPV, CERS1, CES5A, CFAP206, CFAP20DC, CFAP251, CFAP299, CFAP43, CFAP57, CFD, CHCHD7, CHGA, CHN1, CHP2, CHRDL1, CHRDL2, CHRM3, CHRNA5, CHRNB2, CHST1, CHST11, CHST2, CIDEC, CILP, CLDN10, CLDN19, CLDN23, CLDN3, CLDN4, CLDN8, CLEC3B, CMTM7, CNIH3, CNP, CNTFR, CNTNAP3, CNTNAP3B, CNTNAP5, COBL, COL10A1, COL17A1, COL22A1, COL5A2, COL9A2, CPA3, CPZ, CREB5, CRNN, CRYAB, CRYBG2, CRYL1, CSPG4, CSTL1, CTLA4, CTNNBIP1, CWH43, CXCL10, CXCL11, CXCL13, CXCL9, CXCR4, CXCR6, CYB561D2, CYBA, CYFIP2, CYP27B1, CYP3A5, CYP3A7, CYP4B1, CYP4F2, CYP4F8, DBX2, DCAF8L2, DCD, DCDC1, DCHS1, DCSTAMP, DEFB1, DENND2A, DGAT2, DIO2, DLG2, DLK1, DLL1, DLX1, DLX2, DMBT1, DMKN, DMTN, DNAH10, DNAH14, DNAH6, DNAH9, DNASE1L2, DNER, DOK2, DRC1, DRC11, DRD2, DSG1, DTX3, DUSP10, DYDC2, E2F5, EBI3, ECRG4, EDA2R, EDAR, EDIL3, EDN2, EEF1A2, EFHC2, EFNA5, EGLN3, ELF5, ELL3, ELOVL4, EMID1, EML6, EN1, ENDOU, ENTREP1, EOMES, EPCAM, EPCIP, EPHA10, EPHB1, EPHX2, EPS8L1, EPSTI1, ERBB4, ERC2, ESPN, ESYT3, ETV4, EVA1A, EVPLL, EXPH5, F2RL2, F5, FA2H, FABP4, FABP7, FAM169A, FAM20A, FAM20C, FAM227B, FARP1, FAT3, FBN2, FBN3, FBXL16, FBXL2, FBXO30, FCGBP, FCRL5, FGF19, FGF5, FHOD3, FKBP5, FMNL3, FMO5, FNDC1, FOXA1, FOXE1, FOXI1, FOXO6, FOXP2, FOXQ1, FRAS1, FREM2, FRG2, FRG2B, FRMPD2, FSIP2, FZD2, FZD8, G0S2, GABBR2, GABRA1, GABRB3, GABRR1, GADD45G, GALNT9, GAN, GAREM2, GAS2, GATM, GBA3, GBP1, GBP5, GBX2, GDF1, GDPD2, GGT6, GJA3, GJB2, GJB4, GJB6, GJC1, GLI1, GLI2, GLYAT, GLYATL1, GMPR, GNAS, GNG3, GNG4, GNGT2, GNLY, GPC4, GPD1, GPLD1, GPR158, GPR161, GPR174, GPR18, GPR65, GPT, GRAMD1B, GREB1L, GREM1, GRIA4, GRIN2A, GRM1, GSDME, GSTA3, GSTA5, GTF2IRD1, GUCA2B, GUCY2C, GZMA, GZMK, H2BW1, H2BW2, HAS3, HCAR1, HCRTR1, HEPH, HES5, HHIP, HIVEP3, HMGA2, HMGB3, HMGCS2, HOXA10, HOXA5, HOXA6, HOXA9, HOXB2, HOXB3, HOXB5, HS3ST1, HS3ST6, HSPB3, HSPB7, ICOS, IFNAR2, IFNG, IGF2BP2, IGFBP2, IGFL2, IGFL3, IGFL4, IGLL1, IGLL5, IGSF1, IKZF2, IKZF3, IL20RA, IL20RB, IL22RA1, IL2RA, IL32, IL33R, IL34, IL36B, IL37, IL4I1, IMPA2, INHBA, IRF8, IRS4, ISL1, ITGA4, ITPK1, ITPKA, ITPRID1, JRK, KALRN, KANK4, KCNB1, KCNE1, KCNE3, KCNG1, KCNJ13, KCNJ5, KCNK5, KCNK7, KCNN4, KCNS3, KIAA0040, KIAA1549, KIF12, KIF18B, KIF21A, KIF26A, KIF3C, KIF7, KIRREL2, KIRREL3, KLB, KLF4, KLF5, KLHDC7B, KLHL23, KLHL5, KLK1, KLRB1, KLRC1, KLRC3, KLRD1, KPLCE, KREMEN1, KRT16, KRT23, KRT31, KRT77, KRT85, KRTAP17-1, KY, LACRT, LAG3, LAMB4, LAMP5, LAX1, LCE1E, LCP2, LEP, LGALS12, LGALSL, LGR5, LHFPL1, LHX2, LILRB1, LILRB4, LINGO1, LIPE, LIPH, LIPK, LIX1, LMO3, LMO7, LMOD1, LOXL2, LPCAT1, LPL, LRP8, LRRC2, LRRC55, LRRC7, LRRC9, LSMEM2, LVRN, LY6G6C, LY6K, LYLDT1, LYPD1, LYPD4, LYZL1, MAGEC3, MAGED4B, MALRD1, MAP1B, MAPT, MARCHF1, MARCHF3, MARCKSL1, MATN2, MBP, MDK, MEI1, MELTF, MEX3A, MFAP2, MFSD2A, MILR1, MLLT11, MMP1, MMP10, MMP11, MMP12, MMP3, MNX1, MOV10L1, MPP2, MRAP, MROH2A, MSANTD3-TMEFF1, MSR1, MST1R, MT1F, MTARC1, MTMR7, MUCL1, MYCN, MYH11, MYO3A, MYO3B, MYO7A, MYOC, MYOCD, MYOZ1, MZB1, NALCN, NAV2, NCAM1, NCMAP, NEBL, NEFH, NEUROD2, NFAM1, NGEF, NHLH2, NID1, NINL, NIPAL4, NKX3-2, NLRP3, NMNAT2, NMU, NMUR1, NOS1, NOX1, NOX4, NPNT, NPTX2, NREP, NRG2, NRG3, NRG4, NRP2, NRTN, NRXN2, NRXN3, NTNG2, NTRK3, NTS, NUDT10, NUDT11, NXNL2, ODAD2, OGDHL, OGN, OLFM4, OR2G2, OSTN, OVOL1, PACC1, PADI2, PAFAH1B3, PAPPA, PAX6, PCARE, PCBP3, PCDH11X, PCDH11Y, PCDH7, PCDH8, PCDHB5, PCK1, PCOLCE2, PCP4, PCSK1, PCYT1B, PDCL2, PDE10A, PDE11A, PDE4D, PDGFA, PELI2, PFN2, PGAP4, PHEX, PHOSPHO2-KLHL23, PIMREG, PIP, PITPNC1, PKDREJ, PKN1, PKP1, PLA2G4E, PLA2G4F, PLA2R1, PLAC8, PLAG1, PLCB4, PLCE1, PLCH1, PLEKHG2, PLEKHG4B, PLEKHG5, PLEKHN1, PLIN1, PLIN4, PLLP, PLPP4, PLSCR2, PLXDC1, PNMA8B, PNOC, PNPLA1, PNPLA3, PNPLA7, POF1B, POTEB3, POTED, POU2AF1, POU2F3, PPARGC1A, PPM1J, PPP1R1B, PPP1R9A, PRAME, PRDM16, PRKAR1B, PRKN, PRLR, PRODH, PROM2, PROX1, PRR15L, PRRG3, PRSS27, PRSS56, PRUNE2, PSAPL1, PSCA, PSD3, PTCH1, PTCH2, PTGER3, PTGS1, PTK6, PTPN20, PTPN3, PTPRCAP, PTPRN2, PTPRT, PWWP3B, PYDC2, RAB26, RAB31, RAB34, RAC2, RAC3, RAG1, RAMP1, RAPGEF4, RAPGEFL1, RARRES2, RASSF10, RBFOX1, RBFOX3, RBP2, RBP4, RBPMS2, REEP6, RERGL, RGL4, RGMA, RGPD1, RGS1, RGS16, RHBDL2, RHPN2, RIC8B, RIMS2, RNF183, RORA, RORC, RPRML, RTP3, RTP4, RUNX1T1, S100A7, S100A7A, S100A8, S100A9, SACK1G, SAMD5, SAMSN1, SASH3, SBK1, SBSPON, SCARA5, SCD5, SCEL, SCG5, SCGB1C1, SCGB1D1, SCGB1D2, SCGB2A1, SCIN, SCN2B, SCN5A, SCN7A, SCUBE3, SDC2, SDIM1, SDR16C5, SELENOV, SELL, SEMA3B, SERHL2, SERPINA1, SERPINA12, SERPINA5, SGIP1, SGPP2, SH2D1A, SH2D4B, SH3GL3, SH3RF2, SHC2, SHISA2, SHOX2, SHROOM2, SHROOM3, SIT1, SIX4, SLC10A6, SLC12A2, SLC16A3, SLC1A4, SLC22A1, SLC25A48, SLC26A5, SLC28A1, SLC28A3, SLC2A4, SLC34A2, SLC37A1, SLC39A14, SLC46A2, SLC47A1, SLC60A1, SLC6A1, SLC6A12, SLC6A2, SLC7A5, SLC7A7, SLC7A8, SLCO1A2, SLCO5A1, SLITRK2, SMARCD3, SMIM22, SMIM43, SMKR1, SNAP25, SNORC, SNX21, SOBP, SOCS1, SOHLH1, SOHLH2, SORBS1, SORBS2, SORCS2, SORL1, SOSTDC1, SOWAHA, SOX11, SOX13, SOX21, SOX4, SOX6, SP5, SP6, SP8, SPACA4, SPECC1, SPEF2, SPINK1, SPOCK2, SPON2, SPP1, SPTSSB, SPX, SRD5A2, SRGN, SRSF12, SSTR2, ST6GAL2, ST8SIA4, STAR, STARD13, STC1, STEAP1, STMN1, STON1, STON1-GTF2A1L, STXBP6, SULT1E1, SUSD2, SYCP2L, SYNE1, SYNM, SYNPO, SYNPO2, SYNPR, SYT8, TAGLN3, TBX1, TCEA2, TCEA3, TDO2, TENT5B, TESC, TFAP2B, TFEC, TGFBR3, TIGIT, TIMP1, TIMP4, TLR8, TM4SF1, TM4SF19, TMEM132A, TMEM132B, TMEM132C, TMEM151B, TMEM176B, TMEM213, TMEM44, TMEM45A, TMEM61, TMEM98, TMPRSS6, TMSB15A, TMSB15B, TNFRSF11B, TNFRSF17, TNFRSF19, TNFRSF21, TNMD, TNNI2, TNNT1, TNS3, TOP2A, TOX2, TPPP, TPPP3, TRAF3IP3, TRIM22, TRIM7, TRO, TSHR, TSNAXIP1, TSPAN12, TSPAN18, TSPAN4, TSPAN7, TTC39B, TTC6, TUBB3, TUBB8, TUFT1, TUSC3, UBASH3A, UBD, UCP2, UGT2B7, UGT8, UTS2, VASH2, VAT1L, VCAM1, VCAN, VCX2, VCY, VSIG1, WDR54, WDR64, WFDC10B, WNK2, WNT16, WNT2B, WNT3, WNT4, WNT5A, XCL1, XK, XKR6, XKRX, ZAP70, ZBTB16, ZC3H12B, ZDHHC11, ZFP37, ZFP69B, ZFP82, ZG16B, ZKSCAN7, ZNF114, ZNF154, ZNF239, ZNF285, ZNF300, ZNF391, ZNF454, ZNF469, ZNF534, ZNF556, ZNF610, ZNF660, ZNF671, ZNF695, ZNF730, ZNF750, ZNF853, ZNF883, ZSCAN23

Column: BJD-180-130-s001.xlsx-Table_2-Unnamed_7
Genes (971): A1BG, A1CF, AACS, AADAC, ABCB11, ABCC12, ABCC3, ABCC6, ABHD12B, ABHD6, ABI3BP, ABLIM2, ACADL, ACSS3, ACTG2, ADAMDEC1, ADAMTS14, ADAMTS20, ADAMTS3, ADAMTS6, ADAMTS8, ADAMTSL2, ADCYAP1, ADGRG6, ADH1A, ADH1B, ADH1C, ADIPOQ, ADRB1, ADTRP, AFF2, AFM, AGFG2, AGR3, AHNAK, AHNAK2, AK7, AKAP19, AKNAD1, AKR1C1, AKR1C8, ALK, ALKAL2, AMBP, AMTN, ANGPTL1, ANGPTL5, ANKRD13B, ANKRD18A, ANKRD18B, ANKRD30A, ANKRD35, ANO1, ANO3, ANXA8L1, AOAH, AOC3, APBA2, APCDD1L, APELA, APOBEC3G, AQP5, ARHGAP20, ARHGEF25, ARHGEF38, ARL14, ARPC1B, ASCL4, ATP13A4, ATP1A2, ATP6V0A4, ATP6V1B1, ATP6V1C2, AZGP1, AZIN2, B4GALNT4, BAIAP2, BAIAP3, BASP1, BATF2, BATF3, BBOX1, BCAM, BCAS4, BCL2A1, BEND5, BICDL1, BMF, BMP8A, BNC1, BNC2, BSPRY, BST2, BSX, BTNL9, C10orf67, C11orf52, C1QA, C1QB, C1QC, C1QTNF1, C1QTNF9, C1QTNF9B, C2, C2CD2, C2orf72, C3orf52, C4orf50, C5orf46, C6orf132, C8orf34, C9orf152, CA12, CA6, CABP1, CACNA1H, CACNB2, CADM2, CADM3, CALN1, CAMSAP3, CAPN11, CARD16, CATSPERB, CATSPERH, CAVIN4, CCBE1, CCDC160, CCDC169, CCER2, CCL18, CCL3, CCL4L2, CCL5, CCL8, CCN5, CCSER1, CD226, CD247, CD28, CD38, CD3D, CD8A, CD96, CDH20, CDH3, CDH8, CDHR1, CDHR4, CDKN2A, CEACAM21, CENPV, CERS1, CES5A, CFAP206, CFAP20DC, CFAP251, CFAP299, CFAP43, CFAP57, CFD, CHCHD7, CHGA, CHN1, CHP2, CHRDL1, CHRDL2, CHRM3, CHRNA5, CHRNB2, CHST1, CHST11, CHST2, CIDEC, CILP, CLDN10, CLDN19, CLDN23, CLDN3, CLDN4, CLDN8, CLEC3B, CMTM7, CNIH3, CNP, CNTFR, CNTNAP3, CNTNAP3B, CNTNAP5, COBL, COL10A1, COL17A1, COL22A1, COL5A2, COL9A2, CPA3, CPZ, CREB5, CRNN, CRYAB, CRYBG2, CRYL1, CSPG4, CSTL1, CTLA4, CTNNBIP1, CWH43, CXCL10, CXCL11, CXCL13, CXCL9, CXCR4, CXCR6, CYB561D2, CYBA, CYFIP2, CYP27B1, CYP3A5, CYP3A7, CYP4B1, CYP4F2, CYP4F8, DBX2, DCAF8L2, DCD, DCDC1, DCHS1, DCSTAMP, DEFB1, DENND2A, DGAT2, DIO2, DLG2, DLK1, DLL1, DLX1, DLX2, DMBT1, DMKN, DMTN, DNAH10, DNAH14, DNAH6, DNAH9, DNASE1L2, DNER, DOK2, DRC1, DRC11, DRD2, DSG1, DTX3, DUSP10, DYDC2, E2F5, EBI3, ECRG4, EDA2R, EDAR, EDIL3, EDN2, EEF1A2, EFHC2, EFNA5, EGLN3, ELF5, ELL3, ELOVL4, EMID1, EML6, EN1, ENDOU, ENTREP1, EOMES, EPCAM, EPCIP, EPHA10, EPHB1, EPHX2, EPS8L1, EPSTI1, ERBB4, ERC2, ESPN, ESYT3, ETV4, EVA1A, EVPLL, EXPH5, F2RL2, F5, FA2H, FABP4, FABP7, FAM169A, FAM20A, FAM20C, FAM227B, FARP1, FAT3, FBN2, FBN3, FBXL16, FBXL2, FBXO30, FCGBP, FCRL5, FGF19, FGF5, FHOD3, FKBP5, FMNL3, FMO5, FNDC1, FOXA1, FOXE1, FOXI1, FOXO6, FOXP2, FOXQ1, FRAS1, FREM2, FRG2, FRG2B, FRMPD2, FSIP2, FZD2, FZD8, G0S2, GABBR2, GABRA1, GABRB3, GABRR1, GADD45G, GALNT9, GAN, GAREM2, GAS2, GATM, GBA3, GBP1, GBP5, GBX2, GDF1, GDPD2, GGT6, GJA3, GJB2, GJB4, GJB6, GJC1, GLI1, GLI2, GLYAT, GLYATL1, GMPR, GNAS, GNG3, GNG4, GNGT2, GNLY, GPC4, GPD1, GPLD1, GPR158, GPR161, GPR174, GPR18, GPR65, GPT, GRAMD1B, GREB1L, GREM1, GRIA4, GRIN2A, GRM1, GSDME, GSTA3, GSTA5, GTF2IRD1, GUCA2B, GUCY2C, GZMA, GZMK, H2BW1, H2BW2, HAS3, HCAR1, HCRTR1, HEPH, HES5, HHIP, HIVEP3, HMGA2, HMGB3, HMGCS2, HOXA10, HOXA5, HOXA6, HOXA9, HOXB2, HOXB3, HOXB5, HS3ST1, HS3ST6, HSPB3, HSPB7, ICOS, IFNAR2, IFNG, IGF2BP2, IGFBP2, IGFL2, IGFL3, IGFL4, IGLL1, IGLL5, IGSF1, IKZF2, IKZF3, IL20RA, IL20RB, IL22RA1, IL2RA, IL32, IL33R, IL34, IL36B, IL37, IL4I1, IMPA2, INHBA, IRF8, IRS4, ISL1, ITGA4, ITPK1, ITPKA, JRK, KALRN, KANK4, KCNB1, KCNE1, KCNE3, KCNG1, KCNJ13, KCNJ5, KCNK5, KCNK7, KCNN4, KCNS3, KIAA0040, KIAA1549, KIF12, KIF18B, KIF21A, KIF26A, KIF3C, KIF7, KIRREL2, KIRREL3, KLB, KLF4, KLF5, KLHDC7B, KLHL23, KLHL5, KLK1, KLRB1, KLRC1, KLRC3, KLRD1, KPLCE, KREMEN1, KRT16, KRT23, KRT31, KRT77, KRT85, KRTAP17-1, KY, LACRT, LAG3, LAMB4, LAMP5, LAX1, LCE1E, LCP2, LEP, LGALS12, LGALSL, LGR5, LHFPL1, LHX2, LILRB1, LILRB4, LINGO1, LIPE, LIPH, LIPK, LIX1, LMO3, LMOD1, LOXL2, LPCAT1, LPL, LRP8, LRRC2, LRRC55, LRRC7, LRRC9, LSMEM2, LVRN, LY6G6C, LY6K, LYLDT1, LYPD1, LYPD4, LYZL1, MAGEC3, MAGED4B, MALRD1, MAP1B, MAPT, MARCHF1, MARCHF3, MARCKSL1, MATN2, MBP, MDK, MEI1, MELTF, MEX3A, MFAP2, MFSD2A, MILR1, MLLT11, MMP1, MMP10, MMP11, MMP12, MMP3, MNX1, MOV10L1, MPP2, MRAP, MROH2A, MSANTD3-TMEFF1, MSR1, MST1R, MT1F, MTARC1, MTMR7, MUCL1, MYCN, MYH11, MYO3A, MYO3B, MYO7A, MYOC, MYOCD, MYOZ1, MZB1, NALCN, NAV2, NCAM1, NCMAP, NEBL, NEFH, NEUROD2, NFAM1, NGEF, NHLH2, NID1, NINL, NIPAL4, NKX3-2, NLRP3, NMNAT2, NMU, NMUR1, NOS1, NOX1, NOX4, NPNT, NPTX2, NREP, NRG2, NRG3, NRG4, NRP2, NRTN, NRXN2, NRXN3, NTNG2, NTRK3, NTS, NUDT10, NUDT11, NXNL2, ODAD2, OGDHL, OGN, OLFM4, OR2G2, OSTN, OVOL1, PACC1, PADI2, PAFAH1B3, PAPPA, PAX6, PCARE, PCBP3, PCDH11X, PCDH11Y, PCDH7, PCDH8, PCDHB5, PCK1, PCOLCE2, PCP4, PCSK1, PCYT1B, PDCL2, PDE11A, PDE4D, PDGFA, PELI2, PFN2, PGAP4, PHEX, PHOSPHO2-KLHL23, PIMREG, PIP, PITPNC1, PKDREJ, PKN1, PKP1, PLA2G4E, PLA2G4F, PLA2R1, PLAC8, PLAG1, PLCB4, PLCE1, PLCH1, PLEKHG2, PLEKHG4B, PLEKHG5, PLEKHN1, PLIN1, PLIN4, PLLP, PLPP4, PLSCR2, PLXDC1, PNMA8B, PNOC, PNPLA1, PNPLA3, PNPLA7, POF1B, POTEB3, POTED, POU2AF1, POU2F3, PPARGC1A, PPM1J, PPP1R1B, PPP1R9A, PRAME, PRDM16, PRKAR1B, PRKN, PRLR, PRODH, PROM2, PROX1, PRR15L, PRRG3, PRSS27, PRSS56, PRUNE2, PSAPL1, PSCA, PSD3, PTCH1, PTCH2, PTGER3, PTGS1, PTK6, PTPN20, PTPN3, PTPRCAP, PTPRN2, PTPRT, PWWP3B, PYDC2, RAB26, RAB31, RAB34, RAC2, RAC3, RAG1, RAMP1, RAPGEF4, RAPGEFL1, RARRES2, RASSF10, RBFOX1, RBFOX3, RBP2, RBP4, RBPMS2, REEP6, RERGL, RGL4, RGMA, RGPD1, RGS1, RGS16, RHBDL2, RHPN2, RIC8B, RIMS2, RNF183, RORA, RORC, RPRML, RTP3, RTP4, RUNX1T1, S100A7, S100A7A, S100A8, S100A9, SACK1G, SAMD5, SAMSN1, SASH3, SBK1, SBSPON, SCARA5, SCD5, SCEL, SCG5, SCGB1C1, SCGB1D1, SCGB1D2, SCGB2A1, SCIN, SCN2B, SCN5A, SCN7A, SCUBE3, SDC2, SDIM1, SDR16C5, SELENOV, SELL, SEMA3B, SERHL2, SERPINA1, SERPINA12, SERPINA5, SGIP1, SGPP2, SH2D1A, SH2D4B, SH3GL3, SH3RF2, SHC2, SHISA2, SHOX2, SHROOM2, SHROOM3, SIT1, SIX4, SLC10A6, SLC12A2, SLC16A3, SLC1A4, SLC22A1, SLC25A48, SLC26A5, SLC28A1, SLC28A3, SLC2A4, SLC34A2, SLC37A1, SLC39A14, SLC46A2, SLC47A1, SLC60A1, SLC6A1, SLC6A12, SLC6A2, SLC7A5, SLC7A7, SLC7A8, SLCO1A2, SLCO5A1, SLITRK2, SMARCD3, SMIM22, SMIM43, SMKR1, SNAP25, SNORC, SNX21, SOBP, SOCS1, SOHLH1, SOHLH2, SORBS1, SORBS2, SORCS2, SORL1, SOSTDC1, SOWAHA, SOX11, SOX13, SOX21, SOX4, SOX6, SP5, SP6, SP8, SPACA4, SPECC1, SPEF2, SPINK1, SPOCK2, SPON2, SPP1, SPTSSB, SPX, SRD5A2, SRGN, SRSF12, SSTR2, ST6GAL2, ST8SIA4, STAR, STARD13, STC1, STEAP1, STMN1, STON1, STON1-GTF2A1L, STXBP6, SULT1E1, SUSD2, SYCP2L, SYNE1, SYNM, SYNPO, SYNPO2, SYNPR, SYT8, TAGLN3, TBX1, TCEA2, TCEA3, TDO2, TENT5B, TESC, TFAP2B, TFEC, TGFBR3, TIGIT, TIMP1, TIMP4, TLR8, TM4SF1, TM4SF19, TMEM132A, TMEM132B, TMEM132C, TMEM151B, TMEM176B, TMEM213, TMEM44, TMEM45A, TMEM61, TMEM98, TMPRSS6, TMSB15A, TMSB15B, TNFRSF11B, TNFRSF17, TNFRSF19, TNFRSF21, TNMD, TNNI2, TNNT1, TNS3, TOP2A, TOX2, TPPP, TPPP3, TRAF3IP3, TRIM22, TRIM7, TRO, TSHR, TSNAXIP1, TSPAN12, TSPAN18, TSPAN4, TSPAN7, TTC39B, TTC6, TUBB3, TUBB8, TUFT1, TUSC3, UBASH3A, UBD, UCP2, UGT2B7, UGT8, UTS2, VASH2, VAT1L, VCAM1, VCAN, VCX2, VCY, VSIG1, WDR54, WDR64, WFDC10B, WNK2, WNT16, WNT2B, WNT3, WNT4, WNT5A, XCL1, XK, XKR6, XKRX, ZAP70, ZBTB16, ZC3H12B, ZDHHC11, ZFP37, ZFP69B, ZFP82, ZG16B, ZKSCAN7, ZNF114, ZNF154, ZNF239, ZNF285, ZNF300, ZNF391, ZNF454, ZNF469, ZNF534, ZNF556, ZNF610, ZNF660, ZNF671, ZNF695, ZNF750, ZNF853, ZNF883, ZSCAN23

Column: BJD-180-130-s001.xlsx-Table_4-Table_4_Genes_included_in_GO_term_Plasma_membrane_part_intrinsic_component_of_plasma_membrane_Plasma_membrane_region
Genes (73): ABCC6, ANO1, AQP5, ATP1A2, ATP6V0A4, ATP6V1B1, BST2, CABP1, CACNA1H, CHRM3, CHRNA5, CHRNB2, CLDN19, CLDN4, CLDN8, CNIH3, CSPG4, CYBA, CYP4F2, DLG2, DMTN, DSG1, EFNA5, EPCAM, EPS8L1, ERBB4, ERC2, F2RL2, FRMPD2, GABBR2, GABRA1, GABRB3, GABRR1, GJB6, GPR161, GRIA4, GRIN2A, HEPH, HHIP, IGFBP2, KCNB1, KCNN4, LAMP5, LIPE, LRP8, LRRC7, MYO7A, NOX1, NOX4, PCDH8, PDE4D, PIP, PLA2G4F, PROM2, PSD3, PTCH1, RAB34, RIMS2, SCN5A, SHROOM2, SHROOM3, SLC12A2, SLC22A1, SLC26A5, SLC34A2, SLC7A5, SLC7A7, SLC7A8, SNAP25, STC1, SYNE1, SYNPO, TESC
